Gene lists read by software from the paper's tables and supplementary files (Rummagene). Names were converted to human gene symbols, whatever the organism studied; row order is not kept.

Genes (15): MET S100A4 TPD52L2 LGALS7 MSLN MMP7 CRIP1 EREG AHNAK2 GDF15 NUTF2 GPRC5A CEACAM6 KRT7 PTPN12
Column: srep21681.nxml--Gene_symbol
Caption: In these gene expression patterns, 15 up-regulated genes were observed in DGC cell lines (**Table 1**)  15 DGC related genesAHNAK2CEACAM6CRIP1EREGGDF15GPRC5AKRT7LGALS7METMMP7MSLNNUTF2PTPN12S100A4TPD52L2

Paper: PMC4759594
